Paper: PMC5738838
Source: Rummagene, which extracts columns of genes from supplementary tables. Genes are given as human symbols even where the study used another organism, and not in the table's order.

Column: medscimonit-23-5924.nxml--Subgraph
Caption: with the highest PPI scores identified by the three centrality methods are shown in **Table 3**  The top 10 differentially expressed genes with higher scores, respectively, identified by the three centrality methodsRAC1EGFRHRASBCL2CDC42HIF1APRKCACDKN1AMMP9MAX
Genes (10): ADCY1, ADCY8, AGT, APP, CXCL12, GCG, GNA15, GNAI1, KNG1, RGS19

Column: medscimonit-23-5924.nxml--Closeness
Genes (10): ADCY8, AGT, APP, CDC42, CDK1, EGFR, GCG, HRAS, KNG1, RAC1

Column: medscimonit-23-5924.nxml--Unnamed_4
Genes (10): BCL2, CDC42, CDKN1A, EGFR, HIF1A, HRAS, MAX, MMP9, PRKCA, RAC1
